Paper: PMC12441928
Source: Rummagene, which extracts columns of genes from supplementary tables. Genes are given as human symbols even where the study used another organism, and not in the table's order.

Column: ALZ-21-e70586-s002.docx-8-TREM2_H157Y_variant-associated_blood_proteins_in_the_Alamar_CNS_panel_among_patients_with_Alzheimer_s_disease_1
Genes (5): CCL13 IL17A SMOC1 CHI3L1 IL33

Column: ALZ-21-e70586-s002.docx-9-TREM2_H157Y_variant-associated_blood_proteins_in_the_Alamar_CNS_panel_among_cognitively_normal_individuals_1
Genes (8): CALB2 CHIT1 SOD1 SNAP25 BACE1 SFTPD PTN IFNG

Column: ALZ-21-e70586-s002.docx-10-TREM2_H157Y_variant-associated_blood_proteins_in_the_exploratory_Olink_panels_among_patients_with_Alzheimer_s_disease_2
Genes (199): LAMP3 CCL23 THBS4 NPY NMNAT1 ACTN4 ZBTB17 C1QA HAO1 NBN PFKM ST6GAL1 FAP RSPO3 CXCL8 GAL CALCOCO1 BACH1 THBS2 BTN3A2 JUN DEFA1 ATP6V1D INPPL1 ABHD14B HS6ST1 UBE2F MANF ECE1 GLRX CA9 CCL27 HS3ST3B1 GGA1 PLXDC1 SIRT5 CLIP2 CA13 SLITRK2 PLA2G7 NCR1 NCAN MYOC CRIP2 MRC2 GZMH HEXIM1 CA1 SRC TNNI3 MCFD2 ANGPT2 ITGB1BP1 FCRLB FKBP1B LILRB5 SCAMP3 TNXB CRELD2 ACE2 SLITRK6 CKAP4 PMVK MAEA EIF4G1 TNFRSF6B GOPC LCN2 LTA4H CDH1 MATN3 NDRG1 CD5 TACSTD2 IDUA ITGB2 MAP4K5 CA3 WAS STC1 TNFSF10 LGMN NRP2 ARHGEF12 BGN IL13RA1 ATP6V1F TIGAR STXBP3 KRT19 SMPD1 KPNA1 METAP1 PTPN1 PILRA SFTPA1 MYO9B LTBP2 PTN PDGFC TNFRSF10A LIF FCGR2A USO1 FLRT2 EZR SFRP1 RP2 BANK1 FOXO1 TBCB PTPN6 CETN2 DPP4 DPP7 LRP11 LAT PVALB KIFBP COL9A1 CDHR5 RFNG CRADD CPM DCN SPINK1 LEP CGA PTH1R SEMA3F LEPR CA2 SOD2 FLT1 LXN SIGLEC10 FKBP4 SIGLEC6 EGFL7 PRDX6 TREM1 EDA2R REG3A BIRC2 LRP1 ATG4A FGR WNT9A CD244 TGFBR3 YES1 CSNK1D IL1B MATN2 FHIT IL33 CD207 TGFBI CD8A THOP1 TBL1X IKZF2 ENTPD6 IL4 FOSB CLEC6A PLXNA4 GLO1 DECR1 GBP2 SKAP1 GPNMB BID ADA CAMKK1 TNFRSF19 STAMBP IL36R RRM2B MILR1 CES2 NXPH1 ACAN WASF3 PRTG PREB PPY BAMBI HGF PLXNB2 SORCS2 ADGRG2 STK4 NAAA APEX1 FCRL6 PSME1 DSG4 CASP2
